Paper: PMC9063329 (part 3 of 5)
Gene lists read by software from the paper's tables and supplementary files (Rummagene). Names were converted to human gene symbols, whatever the organism studied; row order is not kept.

Column: 12864_2022_8525_MOESM3_ESM.xlsx-D56VSD1-Unnamed_19
Caption: for RNA sequencing after rRNA-depletion and RNase R treatment. For RNA-seq, a total of 1,**3**  Additional file 3: Table S3. The differentially expressed circRNAs
Genes (1348): KLHDC2, GLCCI1, RAPGEF1, OXSR1, RBM20, PSMC3, KITLG, TENT4A, RASA3, SYT17, TNRC6C, TAB2, MACF1, AAK1, CHCHD7, CERK, CLEC19A, NDFIP2, STK3, CSNK1G1, MYO1B, VPS13D, QTGAL, SMC6, CHD7, MELK, COG6, KIF1B, HDAC9, NAXD, UBE2E2, MCM3, ATF6, MAPK1, LPP, CDC42BPA, ATXN10, SMOX, ST8SIA4, EVL, DTWD2, CSRP1, MARCHF8, PTK2, RBFOX2, MAP2K4, GBF1, ERBIN, DLG5, SELENOS, GATB, PRR5, ENOX2, EPB41L3, VMP1, LTBP1, TMEM132C, SVIL, ERLEC1, MCC, CAB39L, HECW1, SREBF2, BCAS3, ACTC1, MYO1D, TRA2A, PPP1R16B, DIS3L2, SLC20A2, WDR11, MARCHF6, RBPMS2, MGAT4A, AP2M1, DENND4C, JAG2, ULK1, HABP4, ATRNL1, DCN, MED24, DOT1L, AHCTF1, TUBGCP2, FBXW8, HEATR1, ABCB10, ANTXR1, NRBP1, GIGYF2, SCAP, RCOR3, STK11, SPICE1, LTBP2, ETFA, INVS, FCHSD2, PIK3C3, PHLPP1, CPEB3, SCAMP1, CYP46A1, NPAT, PPP3CA, ITGA6, FGFR2, SHOC2, ARHGEF7, DAPP1, SEMA6A, CLOCK, PHF20L1, PUM2, ABCC8, PPP2R2C, GSTK1, RNF166, BABAM2, BIRC6, EXOC2, ZNHIT6, INPP4A, AFTPH, TMTC2, HERC2, PTAR1, CPQ, KDM2B, DMRT1, MBOAT1, MSH3, RSL24D1, FSD1L, AZIN1, TGFBR3, ATP9A, GNAI2, CAMK2G, ARHGEF10, WRAP73, LBR, SDHB, RNF220, MLIP, CTIF, CACNA1C, PWWP2B, EYA2, MYO18A, TWF1, PRIM2, INTS6, PRELID1, RSBN1L, STAU2, RSBN1, FBXW5, SCAPER, KANSL1, PHIP, PLA2R1, MTM1, RFC1, SBF2, ILKAP, ME3, ADPRHL1, HECA, SH3RF3, APPL1, MMAA, TEAD1, SLC36A4, RHOA, GPC6, GREB1L, TAPT1, PIAS1, C2CD2L, HERPUD2, FAM135A, ITGA11, ZNF462, MPPED1, CHCHD6, TGFBR2, USP24, SESN2, IFT122, VPS13A, HNRNPA3, TTC39C, SPEN, TSPEAR, SNTB1, STX1A, NPAS3, ARNT, MPDZ, OBSCN, GRM7, PRKAR1A, SVEP1, CABLES2, MAP3K13, TNNT3, TAOK1, PAN3, ATP10D, HMCN1, PTPRE, PRPF3, E4F1, MTIF2, EHMT1, FOXP1, CCDC61, ARHGAP5, SACS, SH3PXD2A, ITGA3, SUGCT, RAP1GDS1, PRKCE, ARHGAP10, CDON, COP1, CRPPA, TMEM94, EPHB6, MEF2A, TRAK1, PRRG1, DMD, RLF, MRPL3, SYNE2, RECK, IFT140, ZNF385D, ROCK2, FKBP4, SEC24C, CUL2, CACUL1, SLC10A7, GNAS, EBF3, WDR43, PABPC4, ABCC4, DOCK1, CHEK1, AGTPBP1, CARD19, GBE1, LCLAT1, ROR1, GALNT18, PPM1B, FOXN3, CDH7, TMEM63A, VPS11, EYA3, NBAS, MOSPD2, WWOX, ZNF512B, ACOT7, RGS20, PITPNB, AR, PWP1, ADCY2, EXOC4, BCLAF1, STK4, AFAP1, SLCO2B1, LRRC58, MYO9B, USP3, CDC5L, MTMR9, RIPK2, DCAF5, DENND5A, HECTD1, MAP3K20, CTNNA3, IL1RAPL1, ST3GAL3, LCOR, DENND2A, RRN3, NFIB, POLR2E, CYFIP1, CRIM1, PTPRM, COBLL1, ZPR1, HHATL, THADA, MIER2, PDZD8, NBEAL1, PHF20, MYO16, SPG11, FGF12, CACHD1, VPS13C, PLOD2, CCT6A, SLC16A10, FNIP1, ANK2, DHX38, TBC1D8B, ARFGEF1, DCAF6, URB1, ZNF385B, CEP85L, PIP5K1B, MYO1E, ZFHX3, MDGA1, DOCK9, PPIL2, CROT, MTFR1, ERO1A, SGCE, POU2F1, PLEKHA7, FAF1, GDE1, SPTB, ATP6V1C1, COL5A1, ZNF592, MYOM2, TRMT1L, NCKAP1, CTNNA1, PTPRF, PREX2, EPHA5, EYA1, FDFT1, HPCAL1, BAZ2B, PPP3CB, CRTAP, ADAMTS20, AUH, RAB31, FRAS1, PLXNA2, PHTF2, LEMD3, LRRC28, GALNS, SPR, RAPGEF5, SLC15A4, PHLDB1, UBE3D, XPR1, MYH9, HOOK3, ACSS3, BIN1, SERINC5, HSD17B12, RELCH, MFSD6, SLC12A4, SWAP70, FGFR3, KLHL29, SASH1, ILF2, CASKIN2, CEP63, NAALADL2, SENP6, B4GALNT3, FANCM, TSPAN14, FBN1, EDC3, CEP128, INPP4B, EML4, VWF, PTK7, TAMM41, MYOM3, SORT1, MOB2, ARHGAP21, SEPTIN11, CASP6, LHX1, B3GLCT, POGLUT2, KDM4C, STARD3, HIBADH, SF3A3, AFF1, NEGR1, MIPOL1, SEC23B, SEPTIN8, ITSN2, RBM5, PTPRT, PHLDB2, LRIG3, DYM, KIRREL3, EBF1, PARG, RIF1, ACAD11, RIMS1, CDKAL1, SLC25A3, PODXL2, NRAP, PAPPA, ITGA1, TTLL5, NF1, PACS2, CCND2, SEC16B, MITF, PKHD1, TBC1D14, DDX10, ERP44, BEND5, PDLIM7, MAP2K1, UBP1, UNC45B, ARID2, SMARCC1, MAPK8, AQR, TNNI1, WNK2, KARS1, PSME4, ZBTB20, SKAP2, ASH1L, SRBD1, STX18, CPSF6, TWSG1, NPHP3, OIT3, P4HA1, RALGAPA1, SLC35B3, REV3L, MIB1, CLASP2, MTBP, PLA2G4A, YAP1, SLC49A4, IRF8, GOLGB1, TET1, STK39, FER, ADGRA3, CCDC77, DPYD, PTGFRN, RBMS3, NCKIPSD, TASP1, ARMC8, USP6NL, PREP, MARK1, RABGAP1, FANCB, ZFAT, CPEB4, PPP1CB, INPP5B, ADAM12, RIC1, EIF3L, NAV3, UGP2, SGCG, SAMD4A, FSTL4, ZCCHC2, ALKBH8, CDC14A, JOSD1, YTHDF3, NFATC1, GAS2, IGFBP3, KRR1, SNX13, VEGFC, SMARCAD1, MVB12B, UBE2I, A2ML1, DAB2IP, KIAA1217, PGBD5, DPF3, SRGAP1, ARNT2, JPT1, CSTF3, MIDN, USP7, TLK1, HERC3, CGNL1, SMYD1, SETD3, CERS6, XPO1, PHKB, SULF1, CDK10, FAM171A1, YWHAE, PLEKHG4, STIM1, MALT1, ARVCF, ABI2, PCGF5, RBM6, PRKD1, HADHB, PKP4, SLC45A4, CLASP1, COBL, LAMB1, ARHGAP12, SLCO4A1, PFKFB4, FAT3, RANBP10, NECTIN3, PRKN, HSPD1, CDYL2, THRA, STARD3NL, PLXNA1, PLCB4, TRRAP, NCOA1, SUCLG2, IQGAP1, DACH2, NHSL1, ELP3, ORC5, IDE, FNDC1, CTDSPL, RNF130, KIF16B, BTAF1, FGFR1, ADGRB1, EEPD1, FNBP1, ITPR1, GRIP2, PDE7B, OGT, TJP1, GRB10, ARHGEF26, WDR48, TANGO2, AGO1, PXDC1, MANBA, PLXNA4, TMTC1, VWA8, SMG6, HACD1, ERGIC2, LUZP2, MBNL1, EPHA3, LNPK, SIK3, NOX4, SESTD1, MAN1A1, FILIP1, PRKD3, RNF13, FGF18, PLPPR5, SOS2, EXOSC10, EFNB1, SEMA5A, ACSL1, CELF2, TRIO, PKDCC, GLG1, CASK, DAPK1, FGD5, MAPKAP1, SORCS2, INTS13, BRCA2, AMOTL1, PDIA5, RPS6KA5, BZW2, FRMD4B, SAMTOR, LIMCH1, TMOD3, FAM169A, DISC1, DOK5, PRKAR1B, SPATA20, PPP2R3A, SNTG1, CDH13, FBN2, RALB, FBXL4, OFD1, MTHFD1L, PARD6G, TESK2, VAT1L, FEZ1, TTC1, SHPRH, RYR2, TNIK, DMTF1, ASXL3, ATE1, GPALPP1, LCORL, SEC31A, USP34, PLCD3, MCF2, ADGRA1, AGFG1, ROS1, TNS3, SUCO, KCNC2, RCAN2, MPP7, FOXK2, NTRK3, EBF2, ARFGAP3, TRPS1, GADD45A, RNF38, KREMEN1, OSBP2, RNF217, TSPAN9, ITGA9, EZH1, ACTA1, SETBP1, NSD1, TIGAR, PUM1, TTBK1, AMOT, CTNND2, LITAF, ADAMTS19, PRDM11, DHX15, ITPR3, USP15, EIF4G2, DIP2C, CAP2, DOCK10, EFCC1, SUFU, SMARCA2, SRGAP3, EZH2, RREB1, ERC1, COL15A1, EPB41L1, PDS5B, ZNF827, KLHL3, TRAPPC9, C6orf62, RALGPS2, MBNL3, PIBF1, TBC1D22A, LDLRAD3, INPP5A, BCR, UBAC2, CARMIL1, CSNK1A1, ZHX3, MTSS1, SLC9A7, QRICH1, SNRK, GALNT17, YBX3, SLC22A16, PLCL1, YPEL2, MAP3K5, MYOM1, UTP20, LUC7L2, PPP4R3A, SUPT20H, DENND1A, GXYLT1, BMPR1B, SLC22A23, ENG, AP3S2, VAC14, DEPTOR, COQ8A, PM20D2, TCF20, MINDY4, FBXW7, GDPD5, PCMTD1, RIMBP2, CARNMT1, GUCY1A2, RSL1D1, LAMP2, NRXN1, CTNNBL1, INTS7, NARS2, BTBD9, COL20A1, THSD7B, NUP85, SERPINH1, SPTLC2, RABGAP1L, USP13, ANK3, RBFOX1, ARID1B, CDCA3, PDGFC, TTC7B, CHODL, HECW2, TNS1, TPM3, NEO1, CCDC171, KATNA1, TUT4, ENOX1, ATRN, MLXIP, GART, SLC39A11, ZBTB46, RMND1, GRID1, NUP98, ADAM17, DLGAP4, SLC25A21, ATP1B3, HSPG2, ERBB3, TNRC18, KAT6B, RFC3, SLC4A11, AGBL1, MARK3, FUBP1, ITGB8, INTS4, LRP12, TKT, DACH1, VCL, ST8SIA6, DGKH, NISCH, GATAD2A, KIF26A, GTF2H1, ZDHHC13, ARB2A, LDB2, ADGRL3, STT3B, PHF14, AASS, PSD3, VLDLR, SLC4A4, SNTG2, FOXP2, TTC7A, RARS2, MKLN1, TSPOAP1, AP3B1, SLCO5A1, CEP85, STRN, INTS1, PARD3, SCRIB, BMI1, ECPAS, MAST2, RYR3, CSNK2A2, ARHGAP26, NME7, ANKS1B, ZNF516, ALDH1A2, UGCG, ALDH1L2, FARS2, ITSN1, KHDRBS1, TEF, BRAF, FMN2, STARD8, CTDSPL2, NIN, NAA35, MAPT, ZDHHC14, BANP, MYO18B, DPY19L4, WDR7, CHRNG, INTS8, STS, RAB3GAP1, TRERF1, TAX1BP1, MLLT10, RINT1, NR2C1, TTLL12, CNOT1, ADARB1, LRP6, TMEM245, CCDC91, MYO9A, PLXNC1, PLEKHM3, ANO1, DEPDC5, PIP5K1A, PDE10A, MAP4K4, ZFAND5, MARCHF7, TNRC6A, COPA, TRPC6, BMPR2, RMC1, JADE3, EXT1, WWC3, SPPL3, ENPP1, FAR2, SLC2A13, FAM53A, MSH4, CARS2, KIF23, NR2C2, GALNT10, AKAP6, KMT2E, MAMLD1, SYPL2, WWP1, GMPR, PTPN13, CLIP4, ECE1, MEF2C, COG5, ABI3BP, CREBBP, BRF1, HAGH, FBXW11, MAP4K3, FAM120A, WDR81, ZZZ3, PBRM1, CAMK4, SIPA1L2, AP1S2, PLPP1, CABIN1, MADD, PTP4A2, SLC44A1, ATL2, NCBP1, WAC, SCAF4, MAP3K15, STAG1, ZDHHC3, UBE2K, QTMAN, PTPRD, ACVR1B, MYMK, NRP2, C2CD5, FBXW4, CDK19, GPATCH2, BAP1, PPP4R1, NHLRC3, B3GALNT2, CELSR1, FRY, SAXO6, DOCK11, SNX7, PDGFD, CDK14, AGO3, MANF, MAN2A1, PFKFB2, HMBOX1, KIZ, RAPGEF3, CHM, ZNF236, LAMA2, OTUD7B, CTBP1, FAM185A, ASXL2, RBMS1, MON2, RTRAF, GATM, ACVR2A, UBE2V2, RNF20, SBNO2, OSTM1, ESR1, SLC8A3, MED12L, NALCN, TNPO1, DCX, CACNA2D2, LAS1L, TUBGCP6, ESRRG, GRTP1, TIMM44, IGF2BP3, MTMR3, PCMT1, GPHN, SEC24D, PCNX1, PPP6R2, AGPAT3, GRAMD1B, POC1A, C2CD3, PHKA1, SEC24A, MED23, SPRED2, EFR3A, UQCC1, ZNF292, GPATCH1, CDC42SE2, RSRC1, GARNL3, RPL3, LRBA, GTF2IRD1, PGM5, KLHL5, ETV1, PPHLN1, HBS1L, NEK7, LMBRD1, PALM2AKAP2, RAF1, NAF1, MYO7A, SEMA6D, CAPZB, SSH2, GTF2F2, ITGB5, NFYC, TRA2B, ANOS1, SLC1A2, FBXL17, MLLT3, GRM8, HOMER1, DTNA, UTRN, SUPT5H, UBE2D2, DGKI, SBF1, AUTS2, ZMYND8, EXOC6, PPIB, HTRA1, FGGY, CIB2, ABLIM2, CYRIB, PPFIBP2, EPHB2, MICU3, LCMT2, MGRN1, TBC1D5, PIEZO1, LMBR1, POLDIP3, ARID5B, AATF, MYCBP2, FARP1, DERA, KCNQ5, SZT2, NCAPH, CAMTA1, PKNOX1, CAMK1D, NT5DC3, FOCAD, BTBD6, SLC39A10, JAZF1, CARHSP1, EGF, PKM, MANEA, MAP3K14, IGF1R, ANKRD44, ATF2, NSMAF, CEP350, UPF2, PTPN21, TPP2, TNFRSF1A, C1orf21, SNX4, ATP11B, TFDP2, JMJD1C, KTN1, UXS1, WFS1, LSM14A, PNISR, ELP1, SPG7, DUSP7, EXOC6B, GCH1, MMP16, PHF3, USP54, SFMBT2, MPPED2, HHIP, RARB, SGK3, TMEM201, ARHGAP25, BTRC, MAML3, SGCD, AGPAT5, PTPRS, MBOAT2, RBM33, DNAJC3, TCF12, FNDC3A, NCAM1, NOVA1, FXR1, ADD3, CDKL5, MAP3K4, RUNX1T1, MYOZ2, EPB41, VTA1, ZFPM2, HMGB3, FOXO3, FRA10AC1, BNC2, RNF111, DHX30, GLI2, PBX1, HGF, MSANTD2, ARPP21, MEGF10, TMEM260, NIBAN1, TXNDC9, EPAS1, CEP170, TMEM161B, ILDR2, CHID1, MOB1B, HYCC1, ZCCHC14, APBA1, ZNF536, DYSF, FHOD3, UST, DCBLD2, CNOT4, POLA1, NEMF, SLC23A2, SEMA3B, PSPC1, PACRG, MAP4K5, ADAMTS9, APBB2, CCSER2, NFAT5, FNDC3B, STRBP, PAG1, LARP4B, CFAP418, PTDSS2, MICU1, PTBP2, PPM1A, ERBB4, AKT3, URB2, TRPC4AP, MYEF2, PPFIBP1, KDM3B, TOLLIP, SPAG9, VPS50, SPARC, ZNF423, ASPH, SDK2, EAF1, MTA3, PEX14, GALNT7, CLIP2, FMNL2, CHN2, VPS8, HDAC10, PARVB, RGL1, MYSM1, SIL1, PLXDC2, EYA4, VEZT, AP3S1, UVRAG, TENM3, AMBRA1, CADM1, ZBTB16, MBD5, PCYT2, PROX1, SLC9A9, ARHGEF10L, ADK, CD2AP, RNF180, ADAM10, CYP39A1, AKT1, LMO7, IMMP1L, SCN4A, PDE5A, ATG5, PXDNL, TTLL7, RB1CC1, ENTREP2, POLR1A, TNKS, VPS35L, ADAMTS17, CHD2, NPRL3, GSK3B, MEIS1, CDK13, FBH1, BCKDHB, DCLRE1C, KLHL13, CACNA2D1, NAMPT, CREB5, MNAT1, ROBO1, SDK1, EIF2B3, SMARCD3, PPP2R3B, PDE8A, SETD2, RPTOR, ECHDC1, FOLH1, PRRC1, SOX6, HDAC2, ATM, SLMAP, RNPS1, UBE2G1, TEX14, LRRC75A, NAPRT, SLC7A2, APP, MED13L, FTO, ABCC5, SPOP, WAPL, ANK1, ADCY5, KIRREL1, RNF150, MNT, MYBPC1, TRIP12, KDM1B, PALLD, MAPRE1, RB1, USP25, VASH2, WNK1, CTR9, PDGFA, METTL24, STK16, ITGA8, FGD3, GORASP2, MKNK2, INSC, TANC1, AGL, GABRB2

Column: 12864_2022_8525_MOESM3_ESM.xlsx-D56VSE12-Unnamed_19
Caption: for RNA sequencing after rRNA-depletion and RNase R treatment. For RNA-seq, a total of 1,**3**  Additional file 3: Table S3. The differentially expressed circRNAs
Genes (1386): RASA2, PKHD1, FBXO32, AGFG1, ANKRD13C, WDPCP, FOLH1, CNOT4, TMEM214, UGP2, ARB2A, TAMM41, PPP2R3B, VEGFC, FER, KANSL1, MAEA, BLTP2, RBMS3, GPATCH2, TTI2, NR3C1, PBX1, CRPPA, WAC, INPP5A, MNT, B3GALNT2, RRN3, AKT1, ANOS1, CNTNAP5, PXYLP1, NOTCH1, ROCK2, BZW2, PTAR1, ADCY9, ZNF827, COQ6, COP1, PHLDB2, NFYC, CHCHD7, MAD2L1, TSPAN5, VLDLR, ATG5, DGKD, LARGE1, NTRK3, PTK2, SPOP, STK11, TUSC3, MYO1D, KLHL15, MYO9A, ATP1B3, ITGA6, UBA3, SPEN, SORCS1, MMAA, PIP5K1B, SERINC5, SPPL2A, HECA, JPT1, URB2, CELF2, AP5M1, DHX38, UBE3D, PARVB, SELENOS, KPNA1, ASXL2, GREB1L, FANCM, CHCHD6, RIMS1, AP3M2, GNAS, DENND4C, MARCHF6, WAPL, SAMD4A, ARVCF, IFNGR1, NT5DC2, NFATC2, ESR1, ULK1, CUL2, SPOCK3, RPL7A, ARRDC4, EPB41L4A, PRRC1, PPM1B, URB1, TASP1, DCLK2, ARMH1, ADAMTS17, PPFIBP2, EYA1, STRBP, OGFOD3, IGFBP3, RNGTT, PBX3, TXNDC5, PALLD, VMP1, SUPT3H, COMMD1, AFF1, ZNF236, PTGFRN, SLC2A13, OFD1, ERCC6, RYR2, SLC36A4, UVRAG, NUP210, SULF2, FMN2, FBXL17, RPAP1, TNNT3, RSU1, POLR1A, LRPPRC, DENND1A, CDK14, ARHGAP5, TNPO1, IGF1R, HMCN1, PRIMA1, LRIG1, ANKRD12, PSD3, CTNNA1, SLC12A7, FOXO3, GRTP1, LMBRD1, TMTC2, NAF1, ARL3, FGFRL1, ARNT2, BNC2, ADGRA1, VCAN, DAB2IP, TMEM201, COL14A1, NAV3, DOCK10, B3GLCT, CKB, NRP2, RAB3GAP2, PUM1, KREMEN1, TBC1D8, CAPN5, FSTL4, ZW10, SOX6, FTO, TXNDC9, ZCCHC14, ZBTB46, NAB1, INTS13, LRRC58, GRIP1, ASTN2, FBXL4, AMOTL1, TTLL12, ALDH1A2, KATNA1, PLEKHG4, CTDSPL, GPRC5B, RNF220, ARFGAP3, MTMR9, RFTN1, MBOAT1, KATNAL1, ZNF592, GPD2, PTDSS2, PLEKHM3, ADGRL2, MMP24, SUFU, AP3B1, SMYD1, TCP1, NRBP1, EPB41L1, AQR, GARRE1, ERGIC2, CLASP1, FKBP5, SH3RF1, ARSB, MIB1, GPC1, GTF2F2, DMRT1, MGRN1, PHIP, FGD5, SMG6, FGD3, NHSL1, HDAC2, ZNF276, RSBN1L, LEMD3, PLEKHA7, SNX13, HIBADH, RREB1, RFC1, AFAP1L2, EXOC6, GAS2, ARHGAP12, NUBPL, MCC, TTBK1, MAST4, RPH3AL, EPHA5, ADAMTS19, GATAD2A, CDKAL1, IRF2, GORASP2, EFL1, LTBP2, CDC123, CTBP1, EYA2, DENND5B, DLGAP2, NR2C1, BLTP3A, PPP3CA, XPO4, EPB41L2, USP6NL, MINDY3, ZNF704, PPP3CB, HBS1L, AATF, ITGA9, GXYLT2, HLCS, SPG11, C2CD2L, RIMBP2, CARD19, RAB2A, OBSL1, GPATCH1, GRB10, MAPK15, THRA, ATM, CPEB3, GRM7, CCT6A, RPL22L1, TBC1D14, THOC1, HIVEP3, DIP2C, RASA3, PODXL2, FBXW11, PCMT1, HABP4, AFAP1, MYO1B, NAPRT, NF2, GRIP2, SPTLC2, PKP4, ABI3BP, STK4, TCF20, DMAP1, RCOR3, PRDM11, ARHGAP10, MAP2K4, MOXD1, NIBAN1, RFX2, SPICE1, SEPTIN11, RSBN1, RTRAF, PAG1, SUGCT, ZFHX3, EFNB2, PDS5B, VPS13D, ADGRL3, INPP4A, SYNCRIP, NAALADL2, FHIP2A, HERPUD2, FBH1, LPAR1, ACVR2B, RALBP1, APP, MKNK2, KLHL29, PKN2, CARNMT1, USP15, KIF26B, ARID2, MTMR4, SH3KBP1, NFASC, SPC25, TTC39C, PAN3, MAPK8, SBNO2, CCDC25, LUC7L2, NCKAP1, NBAS, RHOA, MBNL1, THSD4, IMMP1L, ERGIC1, KIF23, GALNT16, SPG7, SAMTOR, TNS3, SEC24D, CEP170, GLIS1, LPCAT1, UBR4, SPATS2L, TET1, RGS20, TSPEAR, REPS1, CDK17, SNX10, FBXW4, MSH3, KMT2E, PPM1H, PHF3, SLC16A10, APBB2, SPATA20, CEP57, CHRNG, JADE2, IQGAP1, MIDN, RNPS1, SF3A3, XRCC4, ADCY5, NELL2, PIP4P2, BIN1, CACNA2D3, TMCC1, SLC10A7, PTEN, SLC12A4, PRKD1, ALG6, NUP98, SEC31A, CARHSP1, BRWD3, GALNT9, MAP4K3, CEP63, KDM4C, LDB2, PLXNA4, PXDNL, RNF8, NIN, FAR2, SASH1, BCKDHB, FNDC3B, EEFSEC, PDGFA, RBM6, CDK13, THADA, SUCLG2, MYCBP2, VPS8, KIF2A, ENTREP2, GPALPP1, RNF217, FGFR3, COL20A1, SENP2, SMAP1, ITSN2, GPATCH8, ILKAP, STAG1, GTPBP6, NISCH, CERS6, WWC3, EPC1, PSMC3, RPS4X, SULT4A1, DEPTOR, ACACA, TMEM63A, NT5DC1, USP34, ST8SIA4, APBA1, SLC27A6, ADAM10, MAPRE1, PGM5, TEX14, CASP6, DOT1L, SESN1, TUBGCP3, HERC2, ACSS3, PLXNA2, ARMH3, STK3, ST6GAL2, TEAD1, BABAM2, MEGF10, CHN1, METTL24, PWWP2B, PEX14, CABIN1, ABCC5, HERC4, CDC42BPA, ECRG4, MTFR1, VWA8, AP2M1, FAM135A, SOX5, P4HA2, ATP2A2, ADAMTS20, TTLL11, MAN2A1, AKT3, DGKI, PUM2, FREM2, EXT1, AP2A2, SLC9A7, RNF130, NAXD, LRIG3, NUCLEOLIN, UNC13B, SNX3, MAP3K5, ZNF512B, SETD2, SPRED1, SEPSECS, MTSS1, VCL, PXDC1, CCNT2, PKM, MLLT10, TMOD3, CLEC19A, KHDRBS3, SLC9A9, TOP1MT, MCTP1, TSPAN9, RB1, ZDHHC3, SLC26A11, KLHL5, SGCG, IDE, MAML3, POU2F1, FRAS1, GBF1, MELK, CARMIL1, NFAT5, ATG7, WNK2, RSPO2, CEP85L, SRGAP3, TYRO3, MBOAT2, ARID1B, TP63, PPP4R1, AKAP1, INTS1, MYO16, TRIP12, JADE3, ACADSB, LRP6, TTC7A, MACF1, DGKH, HSD17B12, BMPR1A, SMAP2, PTPRT, FAM185A, MYO7A, ENOX1, ATP2B2, MVB12B, TULP4, DPH6, RPL3, NF1, TXNDC11, STRADA, TNFAIP6, MYO6, AGO1, PCGF5, SLC22A16, MEF2C, MPDZ, ATP6V1C1, DACH2, SH3RF3, BMPR2, TNRC6C, MICU1, STK16, PPP2R3A, KRR1, ADGRA3, SLMAP, POPDC1, TAX1BP1, VILL, ITGB5, RTN4, REV3L, LHX1, PREX2, ERO1A, YAP1, TMEM161B, MARCHF7, AKAP6, DMD, CRK, SLC23A2, ORC5, RPS6KA5, NOC2L, PHF20L1, RBKS, ITPR3, GLI3, RAB31, PLPPR5, MEF2A, VAC14, FAM53A, KIF1B, JOSD1, DGKB, NEGR1, GRAMD1B, ATAD2B, ATF6, UBAP2L, EIPR1, QRICH1, TTLL5, CRIM1, AGPS, DENND2A, STT3B, RELCH, RNF216, FGFR1, MMP16, MIPOL1, KIF16B, SLC4A4, CACNA2D2, PHACTR2, TFDP2, NR6A1, PTPRM, RUNX1T1, UVSSA, TMTC1, MOGAT1, ELP3, PHF10, EXOC5, RYK, HSPD1, DST, FBN2, BRAF, SLC49A4, YPEL2, TTC1, FAF1, LIMCH1, CD2AP, FILIP1, USP25, MTIF2, SWAP70, MED12L, EZH1, CERK, PLOD2, NEO1, PANK1, COBL, ILF2, CASKIN2, CCNB2, CPQ, POLD3, DOCK9, TATDN3, NOX4, NCOA5, PPP1R16B, UTP20, ETS1, AFTPH, LRP12, ERBIN, ERICH1, GCN1, STS, BTAF1, TOMM34, TPM3, SMAD2, TNNI1, FGF12, RBM33, CHD2, RABL6, SEPTIN8, MYMK, GLCCI1, MARK3, HDAC4, EPB41L3, ARHGEF7, FDFT1, TRAPPC9, NR2C2, BRINP1, ERP44, STX8, AGPAT3, YBX3, TAOK1, SMARCD3, CDK19, POLR2B, PIAS1, EPHA3, PPFIBP1, COG5, PPM1A, GCH1, ARHGAP26, NCK2, TRMT1L, TRAK1, ANK3, LRP5, RPL32, PARD3B, SOBP, LRRC2, MTM1, GXYLT1, ANTXR1, WDR48, SYT17, PIBF1, ENG, TGFBR2, UQCC1, AHCTF1, NHS, AAGAB, SCUBE2, EBF3, TMEM132C, KLHL13, LTBP1, VPS13A, TRPS1, MRAS, CREB5, ASAP2, FMNL2, RHOBTB1, REV1, UBE2E2, JAG2, TBC1D22A, GALNT13, GSK3B, DGCR2, FGD6, GOLGB1, MAMLD1, ZHX3, PTPRE, GABRB2, PTBP2, TSPOAP1, HOMER1, ADAM12, PNPLA7, CHD7, GGNBP2, ITSN1, MAP4K5, COL15A1, STARD3NL, RRAGD, ADCY2, DCBLD2, CREBBP, GALNT10, MTA1, SDK1, CFAP418, ADD3, SEMA5B, UBE2V2, TOP2A, VPS35L, TRIO, GBE1, UGCG, BANP, HSPG2, LRBA, ROBO1, SH3PXD2A, BRF1, LCORL, HECTD1, PIEZO1, ADPRHL1, BCR, DCLRE1C, NUP85, RFX3, TLK1, BCAS3, JAZF1, NSD1, ZNF423, CAP2, RNF122, NDFIP2, SREBF2, TBC1D5, FAM171A1, POC1A, IGF2BP3, PLS3, MDGA1, BTBD6, RABGAP1L, SDHB, FKBP8, PRKAR1B, ECE1, SFMBT2, GALNT17, MTHFD1L, PHKB, GALNT1, IPMK, EEPD1, DISC1, FANCD2, AP1G1, DIS3L2, EDC3, SNTB1, IARS1, ABHD17B, NBEAL2, ZDHHC14, LAPTM4B, TRRAP, GOLM2, PRDM16, UBE2D2, ACSL3, MRRF, FOXN3, ITPR1, AMOT, SPRED2, ROR1, SLC39A11, NOVA1, FOXP1, TTC33, KIAA0232, RAPGEF2, CCND1, FGF18, PARD3, RBM20, CELSR1, CCDC77, DOCK4, MTPN, NRG1, TENT4A, CSNK1G1, MPP7, CACNA2D1, CACUL1, ZNF292, DCUN1D1, CHD4, EGFL6, SLC7A6, PNISR, RAPGEF1, MAPK1, EBF2, NSD2, TNFRSF1A, UST, DOCK11, PHF14, FBLN1, AUH, CDC5L, DTNA, GALNS, RBFOX1, TNRC6A, MSANTD2, G3BP1, NEK7, KIAA1217, SPSB1, MFF, PGM2L1, SESTD1, STXBP5, TANC1, LMBR1, PHF20, SUCO, SVEP1, E4F1, HECW1, CTDSPL2, LMF1, RALGAPB, CTNNA3, LMO7, POC1B, MKLN1, ADAMTS9, EPAS1, INPP4B, RBFOX2, FBN1, HTRA1, RSRC1, MALT1, OXSR1, KAT6B, XPR1, TRA2B, ABHD12, AIFM1, COL3A1, REXO1, TSPAN14, ANK2, HPCAL1, RB1CC1, EIF4G2, RABGAP1, ARMC9, MADD, INSC, ARMC8, IKZF2, MINDY4, CLASP2, SPR, RGL1, SBF1, NPAS3, SLCO5A1, TCEA2, ZNF618, KIRREL3, ECHDC1, SIK3, MAP3K13, CEP128, LSAMP, RNF13, GDE1, TTC7B, PEPD, SEMA6A, SBF2, SRFBP1, KIRREL1, LCOR, NR3C2, TRAPPC11, SMARCC1, ATPAF1, TUBGCP2, WNK1, PDE10A, ANKIB1, AGBL1, PLCL1, WDR7, RAVER2, FAM13B, MPRIP, COPA, HYCC1, ZDHHC7, KDM3B, ATP10D, PWP1, ARHGEF10L, HMBOX1, PDIA5, DHX15, UTRN, SRBD1, MTBP, MCTP2, PDSS2, SCAP, ZNF385B, USP24, FRMPD4, DLG1, SMC6, PRRG1, GUCY1A2, ARPP21, ANK1, ERBB4, ELAVL4, TLK2, CDON, EBF1, BMI1, MAP7D1, DCX, ACVR2A, TUB, NPM1, PHLPP2, CDCA3, SPPL2B, MFSD6, EYA3, ST7, CALN1, CPEB2, ABHD2, EPHB6, FHOD3, STRN, HDIP1, BRD10, TJP1, MYH9, IREB2, ATP11B, TLL1, SNTG2, DENND1B, GPHN, CLIP2, GDPD4, CADM1, SORCS2, EZH2, ILRUN, SLC12A2, OSTM1, UBE2G1, HAPSTR1, CDC14A, EPHB2, DENND5A, ZFAND3, TANGO2, PDGFC, PM20D2, PLA2G7, ASXL3, FLNB, GSTK1, CYFIP1, MCM3, IQSEC1, GLI2, YTHDF3, ST6GALNAC3, LBR, STIM1, FARS2, GOLGA4, PDLIM7, PTPRG, ASB7, EHMT1, MCM3AP, MAP2K1, TGFBR3, OIT3, ANGPT2, DHX30, PKNOX1, MYOM3, TOMM70, COG6, TRAF4, ZC3H3, AP2B1, PLXNA1, SETBP1, NEMF, CCDC61, NCOR2, ADAMTSL3, ERI3, ELAVL1, PPP4R3A, ADK, NALCN, LRRC75A, UBP1, INTS4, FBXW8, PCDH19, DAGLA, PPIB, ALDH1L2, PRR5, PRKAR1A, USP28, PAPPA, NCAM1, FLVCR2, PTPRK, DNTTIP2, MRPL3, HDAC9, TAB2, DYM, SLIT3, DNAJC1, ING4, GLG1, ST3GAL3, ARHGAP21, AP1S2, DUSP7, GAB1, MYO1E, CHEK1, ATXN10, UXS1, MAPKAP1, DCAF6, FUBP1, VPS11, MED13L, MPPED1, ETV1, UBAC2, FGFR2, TTC28, SLIT2, ATRNL1, ERBB3, DACH1, NFIB, NCAPH, CDH7, TNPO3, SLCO4A1, SUPT5H, DDX10, FOXK2, INTS7, ATE1, STK39, PRKCE, ZFYVE9, DDHD1, CNOT1, RFC3, RALGPS2, TAF3, INVS, SVIL, DROSHA, MON2, EEA1, TCF12, TNRC18, GDPD5, BTBD9, SERBP1, SCAPER, NARF, PLEKHM1, P3H2, NCOA1, LCMT2, INTS8, CHM, USP7, PLA2G4A, DOCK1, YBX1, ADARB1, FNBP1, FCHSD2, DCN, METRNL, GTF2IRD1, PCNX1, CCDC91, FANCB, PRIM2, IGDCC3, CHID1, BRCA2, PDGFD, VPS50, PDE5A, ZNF516, RANBP10, ARID5B, PKDCC, PDPR, POLDIP3, FOXN2, NARS2, EYA4, ZCCHC2, GPN2, ATRN, DCAF5, QTMAN, EXOC4, TENT2, FSTL1, WDR43, AMBRA1, SUPT20H, BCL2L13, LOXL2, EVL, CROT, ESRRG, BACE2, SLCO3A1, RECK, NR2F1, AKR1B1, A2ML1, PSME4, ERC1, NHLRC3, FEZ1, CDKL5, FAM169A, OTUD7B, UHRF1, MDGA2, DPYD, PTPRS, CAB39L, LRRC28, MICU3, KDM2B, RRM1, GALNT7, DNAJB12, EPHA7, RIC1, CPSF6, BTRC, NCBP1, SRGAP1, SENP6, NME7, PHLPP1, ZFPM2, ZZZ3, NOTCH2, RPTOR, GALNT18, SMARCA2, NECTIN3, PSPC1, PGBD5, TMEM245, NRXN1, LAMA2, RARS2, ZNF462, FASTKD4, BMP2K, BAZ2B, HNRNPA3, POLR2E, MCU, IL1RAPL1, MOB1B, PITPNB, HNRNPA2B1, TPP2, GTF2A1, SNX4, AGO2, POLA1, CCSER2, PPHLN1, TUBGCP6, CASK, PDZD8, FBXW5, EFNB1, FBXO11, GMPR, FAT3, RBMS1, LCLAT1, STAU2, NUTF2, PI4KB, PTPRD, BMPR1B, QTGAL, PTPRA, TOLLIP, ARHGEF10, KIF26A, STXBP5L, SCRIB, STK24, C2CD3, MARK1, LYN, ENOX2, VTA1, MANBA, ARHGEF26, DAPK1, RNF111, RYR3, CDIN1, SLC20A2, EPB41, TKT, FOCAD, ATF2, CTNND2, NOL10, FOXP2, TBC1D23, CTNNBL1, NR2F2, AVL9, TNFRSF19, MNAT1, GADD45A, MED23, NBR1, DYSF, SLC25A3, GIGYF2, CCDC171, DLGAP4, NKAIN4, TAPT1, SKAP2, NPTN, MED12, MICU2, COL5A1, UNC45B, CAPZB, EIF2B3, EXOC6B, KCTD5, ZBTB7A, RARB, ST8SIA2, B4GALT4, CSE1L, SEPTIN9, RIF1, PARG, B4GALNT3, GRIN2A, THSD7B, TNKS, CTR9, ALG12, RBPMS2, RNF180, ANKRD44
